Gene lists read by software from the paper's tables and supplementary files (Rummagene). Names were converted to human gene symbols, whatever the organism studied; row order is not kept.

Genes (2348): AAK1 ABCA1 ABCA2 ABCA5 ABCB1 ABCF1 ABHD17A ABHD5 ABI3 ACAA2 ACAP1 ACAP2 ACBD5 ACIN1 ACOT9 ACOX1 ACP1 ACSL1 ACSL4 ACTG1 ACTN1 ACTN4 ACYP1 ADA ADA2 ADAM17 ADAP2 ADD1 ADD3 ADGRE2 ADGRG1 ADGRG5 ADH5 ADM ADPGK ADRB2 ADRM1 ADSS2 AGK AGO4 AGPAT3 AHI1 AHNAK AHR AHSA1 AIF1 AKAP13 AKAP5 AKAP7 AKIRIN2 AKNA AKR1B1 AKR1C3 AKR7A2 ALDH2 ALDH3B1 ALOX5 ALOX5AP ALPK1 AMD1 AMPD2 AMZ2 ANAPC11 ANAPC16 ANAPC5 ANKRA2 ANKRD36 ANKRD36C ANKRD49 ANP32E ANPEP ANTKMT ANTXR2 ANXA2 ANXA2R ANXA5 ANXA6 AOAH AP1S2 AP2B1 AP5B1 APLP2 APMAP APOBEC3A APOBEC3C APOBEC3G APOL6 APOLD1 APP AQP3 AQP9 ARAP1 ARAP2 ARB2A AREG ARF5 ARF6 ARFGAP3 ARGLU1 ARHGAP26 ARHGAP27 ARHGAP9 ARHGDIB ARHGEF1 ARHGEF11 ARHGEF12 ARHGEF3 ARHGEF40 ARHGEF9 ARID3A ARIH2 ARK2C ARL14EP ARL16 ARL4C ARL5A ARL5B ARL6IP1 ARL6IP4 ARL6IP5 ARL8B ARPC2 ARPC4 ARPC5L ARPP19 ARRB2 ASAH1 ASAP1 ASCL2 ASGR1 ASL ASPH ATAD2 ATF3 ATF6 ATF6B ATG16L2 ATG3 ATG5 ATG7 ATM ATOSB ATP11A ATP13A3 ATP1A1 ATP2B1 ATP2B4 ATP5F1C ATP5F1D ATP5IF1 ATP5MC1 ATP5MC3 ATP5ME ATP5MF ATP5MK ATP5PF ATP6V0A1 ATP6V0B ATP6V0C ATP6V0D1 ATP6V1A ATP6V1B2 ATP8A1 ATP8B4 ATRAID ATXN1 ATXN7L3B AUTS2 AXIN1 AZIN1 B2M B3GAT3 B3GNT2 B3GNT7 B4GALT1 B4GALT4 BACC1 BACH1 BAG1 BANF1 BASP1 BAX BAZ1A BAZ2B BBLN BCAP31 BCAS2 BCL11A BCL2A1 BCL3 BCL6 BCL7C BCL9L BDP1 BEST1 BEX4 BHLHE40 BICD2 BID BIN1 BIN2 BIRC3 BLVRA BLVRB BMP2K BNIP3L BOLA3 BPGM BRD2 BRD7 BRI3 BRK1 BSG BST1 BST2 BTG1 BTG2 BTG3 BTK BTN3A1 BTN3A2 BUB3 BUD23 BUD31 BZW1 C11orf21 C11orf58 C12orf75 C18orf32 C19orf12 C19orf38 C19orf53 C1D C1orf162 C1orf174 C1orf21 C1orf56 C3AR1 C4orf33 C5AR1 C9orf72 C9orf78 CACUL1 CACYBP CALHM6 CALM1 CALM3 CALML4 CALR CAMK1 CAMK4 CAMKK2 CAPG CAPN12 CAPN15 CAPZA2 CAPZB CARD11 CARHSP1 CASP1 CASP8AP2 CAST CATSPER1 CBFA2T3 CBL CBLB CBX3 CBX5 CCDC102A CCDC107 CCDC12 CCDC167 CCDC25 CCDC28B CCDC69 CCDC82 CCDC85B CCDC88A CCDC88C CCL20 CCL3L1 CCL4 CCL4L2 CCL5 CCND2 CCND3 CCNDBP1 CCNH CCNL1 CCNT1 CCR1 CCR7 CCRL2 CCSER2 CCT2 CCT3 CCT4 CCT7 CD14 CD160 CD163 CD164 CD2 CD226 CD244 CD247 CD27 CD28 CD2BP2 CD300A CD300E CD300LF CD302 CD320 CD33 CD36 CD37 CD38 CD3D CD3E CD3G CD4 CD44 CD47 CD48 CD52 CD53 CD55 CD58 CD63 CD68 CD69 CD7 CD74 CD81 CD82 CD83 CD84 CD86 CD8A CD8B CD93 CD96 CD99 CDA CDC25B CDC37 CDC42 CDC42EP2 CDC42EP3 CDC42SE1 CDC42SE2 CDK17 CDK2AP2 CDKN1A CDKN1C CDKN2D CDYL CEBPA CEBPB CEBPD CEBPZOS CELF1 CEMIP2 CENPC CENPF CENPX CEP126 CEP170 CEP250 CEP78 CERS4 CERT1 CFAP20 CFAP97 CFD CFDP1 CFL1 CFP CHCHD10 CHCHD2 CHD3 CHD6 CHD9 CHMP3 CHMP4A CHST12 CHST15 CHST2 CIAO1 CIAO2B CIB1 CIITA CIMAP1B CIRBP CISD3 CKAP4 CKS1B CKS2 CLASP1 CLDND1 CLEC12A CLEC2B CLEC4A CLEC4E CLEC7A CLIC1 CLIC3 CLIC4 CLINT1 CLIP1 CLK4 CLSPN CLTB CMC1 CMC2 CMIP CMPK2 CMTM6 CMTM7 CNN2 CNOT2 CNOT6L CNPY2 CNPY3 COL6A2 COLQ COMMD4 COMMD5 COMMD7 COPE COPS5 COPS6 COPS9 COPZ1 CORO1A CORO1B CORO1C COTL1 COX14 COX16 COX20 COX5A COX6A1 COX6B1 COX6C COX7A2 COX7A2L COX7B COX8A COXFA4 COXFA4L3 CPEB2 CPEB4 CPNE1 CPNE3 CPPED1 CPVL CR1 CRBN CRCP CREB5 CREBBP CREBRF CREBZF CREG1 CRELD2 CREM CRIPT CRK CRNKL1 CRTAP CSF1R CSF2RA CSF2RB CSF3R CSGALNACT2 CSNK1G3 CSRNP1 CST3 CST7 CSTA CTBP1 CTBP2 CTBS CTCF CTDSPL2 CTNNA1 CTNNBIP1 CTPS1 CTSA CTSB CTSC CTSH CTSL CTSS CTSW CTSZ CUEDC2 CUTA CUTC CUX1 CWF19L2 CX3CR1 CXCL16 CXCL2 CXCL3 CXCL8 CXCR4 CXXC5 CYB561D2 CYB5B CYB5D1 CYB5R4 CYBA CYBB CYC1 CYCS CYFIP2 CYLD CYP1B1 CYP51A1 CYRIA CYRIB CYSTM1 CYTH4 CZIB DAB2 DAD1 DAPK1 DAPP1 DAZAP2 DBI DCAF5 DCK DCPS DCTN3 DCTPP1 DCXR DDIT4 DDOST DDRGK1 DDX21 DDX24 DDX39A DDX3X DDX46 DDX49 DDX6 DDX60L DEF6 DEK DENND10 DENND2D DENND3 DENND4C DENND5A DENR DERL1 DGCR6L DGKD DGKZ DGUOK DHFR DHRS3 DHRS7 DHX36 DIAPH1 DICER1 DIP2A DIP2B DISC1 DMAC1 DMXL2 DNAAF1 DNAJB14 DNAJB6 DNAJC1 DNAJC17 DNAJC19 DNAJC21 DNAJC8 DNM2 DNMT1 DNTTIP2 DOCK5 DOCK8 DOK2 DOK3 DPEP2 DPM2 DPP7 DPYD DPYSL2 DR1 DRAM1 DRAP1 DSE DSTN DTHD1 DTNBP1 DTYMK DUSP1 DUSP10 DUSP12 DUSP2 DUSP6 DUT DYNLL1 DYNLRB1 DYSF EAPP EBP ECE1 ECH1 ECHDC2 EDEM1 EDEM3 EDF1 EEF1A1 EEF1G EEF2 EFHD2 EGR1 EGR3 EHBP1L1 EHD1 EHMT1 EID1 EIF3E EIF3G EIF3I EIF3J EIF3L EIF4A2 EIF4B EIF4G3 EIF5A EIF5A2 EIF5B EIF6 ELL ELOB ELOVL6 EMB EMC4 EMC7 EMILIN2 EML4 ENC1 ENPP4 ENSA ENTPD1 EOMES EP300 EPB41 EPB41L3 EPC1 ERCC5 EREG ERH ERICH1 ERLEC1 ERVK3-1 ESYT2 ETF1 ETFA ETNK1 ETS1 ETS2 ETV6 EVI2A EVI2B EVI5 EVL EXOSC7 EXOSC8 EZH2 EZR F13A1 F2R F5 FAM111A FAM117A FAM120A FAM177A1 FAM199X FAM32A FAM3C FAM91A1 FAS FASLG FBXL5 FBXO44 FBXO6 FBXO7 FBXW5 FCER1G FCGR1A FCGR2A FCGR3A FCGR3B FCGRT FCN1 FCRL3 FCRL6 FDFT1 FDPS FEN1 FEZ1 FFAR2 FGD2 FGD4 FGFBP2 FGFR1OP2 FGL2 FHL3 FIBP FIP1L1 FIS1 FKBP11 FKBP15 FKBP1A FLOT2 FLT3LG FOLR3 FOSB FOSL2 FOXO3 FOXP1 FPR1 FPR2 FRAT2 FRG1 FRMD4B FTH1 FTL FUS FYB1 FYN FYTTD1 G0S2 G3BP1 G3BP2 G6PD GAB2 GABARAP GABBR1 GADD45B GADD45GIP1 GALNT11 GAPT GAS7 GASK1B GATA3 GATAD2A GBP1 GBP2 GBP4 GCA GCH1 GCHFR GCLM GET3 GFOD1 GFUS GHITM GIMAP6 GK GK5 GLCCI1 GLIPR1 GLMN GLOD4 GLRX3 GLRX5 GLT1D1 GLTP GLUL GMPS GNAQ GNB2 GNB4 GNG10 GNG2 GNGT2 GNLY GNPTAB GNS GOLGA8A GOLGA8B GON4L GOPC GPAA1 GPALPP1 GPATCH8 GPBAR1 GPCPD1 GPR132 GPR155 GPR174 GPR183 GPR65 GPR84 GPS2 GPX4 GRAMD1A GRB2 GRINA GRK2 GRK3 GRN GSAP GSDMD GSTO1 GSTP1 GTF2A2 GTF2H5 GTF3A GTF3C1 GUK1 GXYLT1 GYPC GZMA GZMB GZMH GZMK GZMM H1-10 H1-2 H1-3 H1-4 H2AC20 H2AC25 H2AJ H2AX H2AZ1 H2AZ2 H3-3A H3-3B H4C3 HAVCR2 HCAR2 HCAR3 HCK HCST HDAC1 HDDC2 HEBP2 HECA HECTD1 HEG1 HELLS HELZ HENMT1 HERC2 HES1 HES4 HES6 HEXA HIBCH HIF1A HINT2 HIPK2 HIPK3 HIVEP1 HK3 HLA-A HLA-B HLA-C HLA-DMA HLA-DMB HLA-DPA1 HLA-DQA1 HLA-DQA2 HLA-DQB1 HLA-DRA HLA-DRB1 HLA-DRB5 HLA-E HLA-F HM13 HMGB1 HMGB2 HMGCS1 HMGN1 HMGN2 HMGN3 HMOX1 HMOX2 HNMT HNRNPA0 HNRNPA1 HNRNPA3 HNRNPAB HNRNPD HNRNPDL HNRNPF HNRNPH1 HNRNPK HNRNPM HNRNPR HNRNPUL1 HOPX HP1BP3 HRH2 HSBP1 HSD17B11 HSH2D HSP90AA1 HSP90B1 HSPA1A HSPA5 HSPA6 HSPA8 HTT IAH1 ICAM1 ICOS ID2 IDH2 IDH3B IDI1 IDS IER2 IER3 IER3IP1 IFI27L2 IFI30 IFI35 IFI6 IFIH1 IFIT2 IFITM1 IFNAR1 IFNG IFNGR2 IFT25 IGFBP7 IGSF6 IK IKZF2 IKZF3 IL10RB IL13RA1 IL17RA IL18 IL18R1 IL18RAP IL1A IL1B IL1RN IL27RA IL2RB IL2RG IL32 IL4R IL6R IL6ST IL7R ILF2 ILKAP IMMP1L IMP3 INPP4A INPP4B IPMK IPO11 IQGAP2 IQSEC1 IRAK3 IRF1 IRF2BP2 IRF3 IRF9 ISG15 ISG20 ITGA4 ITGA5 ITGAL ITGAM ITGAX ITGB1BP1 ITGB2 ITGB3BP ITGB7 ITM2B ITPA ITPK1 ITPRID2 ITSN2 JAK1 JAK3 JAKMIP2 JAML JMJD1C JOSD1 JTB JUNB JUP KAT6B KCNAB2 KCNE3 KCNJ2 KCTD10 KCTD12 KDELR2 KDM1B KDM2B KDM4B KDM5A KDM6B KDM7A KIAA0319L KIAA0513 KIAA0930 KIF1B KIF21A KIF2A KIFAP3 KIN KLF10 KLF12 KLF13 KLF3 KLF4 KLF6 KLF7 KLHDC4 KLRB1 KLRC1 KLRC2 KLRC3 KLRC4 KLRD1 KLRF1 KLRG1 KLRK1 KMT2C KMT2E KRR1 KRT10 KRTCAP2 KTN1 KYNU LACTB LAGE3 LAIR1 LAIR2 LAMP2 LAPTM5 LASP1 LAT LAT2 LAX1 LBH LCK LCP1 LCP2 LDHA LEF1 LGALS2 LGALS3 LGALS9B LGALS9C LILRA1 LILRA2 LILRA5 LILRA6 LILRB1 LILRB2 LILRB3 LILRB4 LIMD2 LIME1 LIMK2 LIMS1 LLGL2 LMAN1 LMAN2 LMNA LMO2 LMO4 LNPEP LONRF1 LPAR2 LPCAT1 LPCAT2 LRBA LRP1 LRPAP1 LRRC25 LRRFIP1 LRRK2 LSM1 LSM12 LSM2 LSM3 LSM4 LSM5 LSM7 LSM8 LST1 LTA4H LTB LTBP3 LTBR LUZP1 LY86 LY96 LYAR LYL1 LYN LYSMD3 LYST LYZ MACF1 MACROH2A1 MAD1L1 MAD2L2 MAF1 MAFB MAFF MAFG MAGED2 MAGOH MAL MAML2 MAN2B1 MANBA MANF MAP1LC3B MAP2K2 MAP2K3 MAP3K1 MAP3K11 MAP3K2 MAP3K20 MAP3K3 MAP3K5 MAP4K4 MAPK1 MAPK14 MAPK6 MAPRE2 MARCKS MARCKSL1 MATK MAZ MBD2 MBOAT7 MBP MCL1 MCM3 MCM5 MCM7 MCOLN1 MCPH1 MCRIP1 MCTP1 MCTP2 MCUB MDH1 MDH2 MEAF6 MED10 MED13L MED15 MED30 MED4 MEF2A MEF2C MEFV MEGF9 MESD METRNL METTL23 METTL26 MEX3C MFSD1 MGAT4A MGMT MGST1 MIA2 MIB2 MID1IP1 MIEN1 MIF MLC1 MLEC MLLT6 MMP23B MNAT1 MNDA MOB2 MOB4 MPC2 MPEG1 MPG MPHOSPH9 MPP1 MPST MRPL1 MRPL10 MRPL20 MRPL34 MRPL40 MRPL41 MRPL43 MRPL51 MRPL57 MRPS11 MRPS12 MRPS26 MRPS34 MRPS6 MRPS9 MS4A4A MS4A6A MS4A7 MSL1 MSL3 MSMO1 MSN MSRB1 MT-CYB MT-ND1 MT-ND2 MT-ND3 MT2A MTF1 MTFP1 MTMR12 MTMR3 MTMR6 MVD MX1 MX2 MXD1 MXD4 MXRA7 MYADM MYBL1 MYD88 MYDGF MYL12A MYL12B MYL6 MYOF MYOM2 MZT2A MZT2B N4BP2L1 NAA38 NAAA NAALADL1 NABP1 NACA NACC2 NADK NAE1 NAGK NAIP NAMPT NAP1L1 NAP1L4 NAPRT NASP NBPF14 NCALD NCAM1 NCBP2AS2 NCF1 NCF2 NCF4 NCK1 NCOA4 NCOA7 NCOR2 NCR1 NCR3 NDUFA1 NDUFA11 NDUFA12 NDUFA13 NDUFA3 NDUFA5 NDUFA6 NDUFA7 NDUFB2 NDUFB4 NDUFB7 NDUFB8 NDUFC2 NDUFS5 NDUFS6 NDUFS8 NDUFV1 NEDD8 NEIL1 NFAM1 NFATC2 NFATC2IP NFATC3 NFE2 NFIL3 NFKB1 NFKB2 NFKBIA NFKBID NFKBIE NFKBIZ NFU1 NHERF1 NHLRC3 NHSL2 NIBAN1 NICOL1 NIN NINJ1 NKG7 NLRC3 NLRP3 NME3 NMRAL1 NMRK1 NMT1 NMUR1 NOP53 NOSIP NOTCH2 NPAT NPC2 NPL NPRL2 NPRL3 NR4A1 NR4A2 NRGN NSMAF NSMCE3 NT5C NUB1 NUCB2 NUCKS1 NUCLEOLIN NUDC NUDCD2 NUDT1 NUDT16 NUMA1 NUMB NUP210 NUP214 NUTF2 OAS3 OAZ1 OAZ2 OCIAD2 ODF2L OFD1 OGFRL1 OLR1 OPTN ORAI1 ORMDL1 OSBPL11 OSBPL5 OSCAR OSM OST4 OSTC OSTF1 OTUD1 OTULIN OTULINL OXSR1 P2RX1 P2RX4 P2RY10 P2RY13 P2RY8 P4HB PA2G4 PABPC1 PABPC4 PABPN1 PAFAH2 PAG1 PAIP2 PAK1 PALM2AKAP2 PARK7 PARP15 PAXX PBDC1 PBX2 PCF11 PCM1 PCMTD1 PCNA PCNP PCSK7 PDAP1 PDCD10 PDCD6 PDCD7 PDE3B PDE4B PDE4D PDE7A PDGFD PDIA3 PDIA4 PDIA6 PDLIM7 PDZD4 PEAK1 PECAM1 PELI1 PELI2 PET100 PEX2 PFDN1 PFDN5 PFKFB3 PFN1 PGD PGM1 PGP PHACTR1 PHAX PHB1 PHF20 PHLDA2 PHLDB2 PHPT1 PIAS1 PICALM PIGT PIK3CB PIK3R1 PILRA PILRB PIM3 PIN1 PIN4 PIP4K2A PIP4P2 PITHD1 PITPNC1 PKM PKN2 PLAAT3 PLAAT4 PLAC8 PLAGL2 PLAUR PLBD1 PLCB1 PLCL2 PLEC PLEK PLEKHA1 PLEKHF1 PLEKHF2 PLEKHG3 PLEKHO1 PLEKHO2 PLGRKT PLIN2 PLK3 PLP2 PLXDC2 PLXNB2 PLXNC1 PMS1 PMS2 PNKD PNN PNPLA8 PNRC1 POFUT4 POLE3 POLG POLR1H POLR2B POLR2F POLR2G POLR2H POLR2K POLR2L POLR3GL POMP POP5 POU2F2 PPAN PPDPF PPIA PPIB PPIE PPIF PPIH PPIL2 PPM1F PPM1G PPM1K PPP1CA PPP1R12A PPP1R15A PPP1R15B PPP1R18 PPP1R35 PPP1R7 PPP2R2B PPP2R5C PPP2R5E PPP3CC PPP6R1 PPT1 PRAM1 PRDM1 PRDX1 PRDX5 PRDX6 PRELID1 PRF1 PRKACA PRKACB PRKCB PRKCD PRKCH PRKD3 PRMT1 PRMT2 PRMT2IP PRMT9 PROK2 PRP4K PRPF31 PRPF38B PRR5 PRR5L PRR7 PRSS23 PSAP PSEN1 PSENEN PSIP1 PSMA1 PSMA2 PSMA3 PSMA5 PSMA6 PSMA7 PSMB1 PSMB10 PSMB2 PSMB3 PSMB6 PSMB8 PSMB9 PSMC3 PSMC4 PSMC5 PSMD11 PSMD13 PSMD14 PSMD2 PSMD8 PSME1 PSME2 PSMG2 PSTPIP1 PTAFR PTBP3 PTEN PTGDR PTGDS PTGER2 PTGER4 PTGIR PTGS2 PTMA PTPN12 PTPN2 PTPN22 PTPN4 PTPN7 PTPRA PTPRE PTPRJ PTTG1IP PTX3 PUF60 PURB PWWP3A PXN PYCARD PYGL PYHIN1 PYURF QKI QPCT R3HDM4 RAB10 RAB11B RAB1A RAB27A RAB27B RAB29 RAB31 RAB32 RAB37 RAB8B RAB9A RABAC1 RABGEF1 RAC1 RAC2 RACK1 RAF1 RALB RALGAPA1 RALGPS2 RALY RAMP1 RAN RANBP1 RANGRF RAP1B RAP1GAP2 RAP1GDS1 RAP2B RAPGEF2 RARA RASA2 RASA3 RASAL3 RASGEF1B RASGRP4 RASSF1 RASSF2 RASSF3 RB1CC1 RBBP4 RBBP7 RBCK1 RBIS RBM17 RBM28 RBM38 RBM39 RBM4 RBM47 RBM8A RBMX RBP7 RBPJ RCAN3 RCN2 RCOR1 RECQL REEP5 REL RELT REX1BD RFC1 RFC2 RFTN1 RGCC RGS1 RGS10 RGS18 RGS2 RGS3 RGS9 RHEB RHOB RHOBTB3 RHOC RHOF RHOQ RICTOR RILPL2 RIN2 RIN3 RIPK2 RLIM RMDN3 RNASE2 RNASE6 RNASEH2C RNASET2 RNF113A RNF115 RNF125 RNF126 RNF13 RNF130 RNF141 RNF144B RNF149 RNF166 RNF167 RNF168 RNF181 RNF187 RNF19A RNF19B RNF24 RNF6 RNF7 RNMT RNPS1 RO60 ROMO1 RORA RP2 RPA2 RPA3 RPAP2 RPE RPL11 RPL12 RPL13 RPL13A RPL18 RPL18A RPL22 RPL22L1 RPL23 RPL28 RPL32 RPL34 RPL35A RPL36 RPL36A RPL36AL RPL37 RPL38 RPL39 RPL39L RPL4 RPL7 RPL8 RPL9 RPLP0 RPS11 RPS12 RPS13 RPS14 RPS16 RPS17 RPS19BP1 RPS2 RPS20 RPS23 RPS28 RPS6 RPS6KA3 RPS8 RPS9 RRAGC RRAS RRAS2 RRBP1 RRP12 RSBN1L RSRP1 RTF1 RTN3 RUNX3 RWDD1 RXRA RYBP S100A10 S100A11 S100A12 S100A4 S100A6 S100A8 S100A9 S1PR5 SACM1L SAMD3 SAMD4A SAMD4B SAMD9 SAMHD1 SAMSN1 SAP18 SAR1A SARNP SASH3 SAT1 SBF2 SBK1 SBNO2 SCAND1 SCIMP SCO2 SCP2 SCPEP1 SDCBP SDF2 SDF2L1 SDF4 SDHAF2 SEC11A SEC14L1 SEC61B SEC61G SECTM1 SELENOF SELENOK SELENOT SELENOW SELL SELPLG SEM1 SEMA4A SEPHS2 SEPTIN1 SEPTIN11 SEPTIN2 SEPTIN6 SEPTIN7 SERBP1 SERF2 SERINC5 SERP1 SERPINA1 SERPINB6 SERPINB9 SERTAD1 SESN3 SESTD1 SET SETD2 SETD3 SF3B5 SF3B6 SGK1 SGTB SH2B3 SH2D1A SH2D1B SH2D2A SH3BP2 SH3BP5 SH3GLB1 SHARPIN SHFL SHKBP1 SHPRH SHTN1 SIDT1 SIDT2 SIGIRR SIGLEC1 SIGLEC10 SIGLEC14 SIGLEC7 SIPA1 SIPA1L1 SIRPA SIRPB1 SIRT2 SIT1 SIVA1 SKA2 SKAP1 SKAP2 SKIC3 SKP1 SLA SLA2 SLAMF6 SLAMF7 SLBP SLC11A1 SLC12A6 SLC12A9 SLC15A3 SLC15A4 SLC16A3 SLC24A4 SLC25A11 SLC25A37 SLC25A38 SLC25A39 SLC25A5 SLC25A6 SLC2A4RG SLC2A6 SLC31A2 SLC36A4 SLC38A1 SLC38A2 SLC39A10 SLC43A2 SLC43A3 SLC5A3 SLC6A6 SLC75A1 SLC7A7 SLC8A1 SLCO3A1 SLFN12L SLFN13 SLFN5 SLTM SMAD5 SMAD7 SMAP1 SMAP2 SMARCE1 SMC1A SMC2 SMC3 SMC4 SMC5 SMCHD1 SMCO4 SMIM10L1 SMIM15 SMIM19 SMIM7 SMKR1 SMYD3 SNAI1 SNAP23 SNF8 SNN SNRNP27 SNRNP40 SNRPA1 SNRPB SNRPB2 SNRPC SNRPD1 SNRPD2 SNRPD3 SNRPF SNRPG SNRPN SNTB2 SNW1 SNX10 SNX18 SNX2 SNX27 SOCS1 SOCS3 SOD2 SON SORT1 SPAG7 SPAG9 SPCS1 SPCS2 SPCS3 SPI1 SPINT2 SPN SPON2 SPOPL SPPL2A SPRY2 SPSB3 SPTAN1 SQOR SREK1IP1 SRGAP2 SRI SRP14 SRP19 SRP9 SRPK2 SRRM1 SRSF10 SRSF11 SRSF2 SRSF3 SRSF7 SRSF9 SS18L2 SSBP1 SSBP3 SSBP4 SSNA1 SSR2 SSR4 SSX2IP ST6GALNAC6 ST8SIA6 STAB1 STARD3NL STARD7 STAT2 STAT4 STAT5A STAT5B STAT6 STEAP4 STIM2 STK17A STK26 STK38 STK39 STK40 STMN1 STN1 STOM STRAP STUB1 STX11 STX3 STX7 STX8 STXBP2 SUB1 SUCLG1 SUGP2 SULF2 SULT1A1 SUMF2 SUMO1 SUMO2 SUN2 SUPT16H SVIL SYAP1 SYK SYNE1 SYNE2 SYNE3 SYNGR1 SYNGR2 SYNRG SYTL1 SYTL2 SYTL3 TAB2 TADA3 TAF15 TAGLN TALDO1 TANK TAOK1 TAPBP TARS1 TBC1D10C TBC1D20 TBC1D31 TBC1D9 TBCA TBCB TBCC TBPL1 TBX21 TBXAS1 TCEA1 TCEAL8 TCF25 TCF7L2 TDG TECR TEN1 TENT4B TENT5C TERF1 TERF2IP TES TET2 TEX264 TFDP2 TFE3 TFEC TGFB1 TGFBI TGFBR1 TGFBR3 THEMIS THEMIS2 THOC7 THRAP3 THUMPD1 TIAL1 TIGIT TIMM10B TIMP1 TIMP2 TINF2 TIPARP TIPRL TKT TLE1 TLE3 TLE4 TLE5 TLN1 TLR1 TLR2 TLR4 TLR6 TLR8 TM9SF2 TMA7 TMC8 TMCO1 TMED1 TMED10 TMED9 TMEM106C TMEM109 TMEM120B TMEM123 TMEM126B TMEM141 TMEM14C TMEM154 TMEM160 TMEM170A TMEM170B TMEM176B TMEM181 TMEM230 TMEM263 TMEM35B TMEM59 TMEM88 TMEM9B TMIGD2 TMOD3 TMSB10 TMSB4X TMT1A TMX4 TNF TNFAIP2 TNFAIP3 TNFAIP6 TNFAIP8 TNFRSF10B TNFRSF18 TNFRSF1B TNFSF10 TNFSF12 TNFSF13 TNFSF13B TNFSF9 TNIK TNIP1 TOB1 TOM1 TOMM5 TOP1 TOP2B TOX TP53I13 TP53INP1 TPD52 TPD52L2 TPI1 TPP1 TPST2 TPT1 TRABD2A TRAF1 TRAF3IP3 TRAF5 TRAPPC1 TRAPPC10 TRAPPC2 TRAPPC2B TRAPPC4 TRAPPC5 TRAPPC6A TRAT1 TREM1 TRIB1 TRIM25 TRIM38 TRIR TRMT112 TRPC4AP TSC22D2 TSC22D4 TSEN34 TSEN54 TSLIG1 TSPAN32 TSPAN5 TSPO TSTD1 TTC14 TTC38 TTYH3 TUBA1A TUBA1B TUBA4A TUBB TUBB4B TUG1 TUT4 TUT7 TWF2 TXK TXNIP TXNL4A TYMP U2SURP UAP1 UBB UBE2D1 UBE2D2 UBE2E3 UBE2F UBE2I UBE2J1 UBE2L3 UBE2R2 UBE2S UBE2V1 UBE2V2 UBE2Z UBL5 UBTF UBXN11 UCHL5 UCP2 UFC1 UFD1 UHMK1 UNC50 UNC93B1 UNG UPF3A UPF3B UQCC3 UQCR10 UQCR11 UQCRFS1 UQCRQ URI1 URM1 UROS USP1 USP10 USP11 USP28 USP3 USP32 USP4 USP47 UTRN VAMP2 VAMP8 VASP VAV3 VCAN VDAC1 VDAC3 VEGFA VIM VIPR2 VMP1 VNN2 VPS13A VPS26A VPS26B VPS28 VPS36 VPS37B VSIR WARS1 WASHC4 WDFY2 WDFY3 WDR45 WDR83OS WDSUB1 WHAMM WIPF1 WSB1 WTAP XBP1 XCL1 XCL2 XPA XPO6 XRCC5 XRRA1 YAF2 YARS1 YBX3 YES1 YPEL1 YPEL5 YTHDF3 YWHAQ YWHAZ YY1 ZAP70 ZBP1 ZBTB1 ZBTB16 ZBTB38 ZBTB44 ZBTB7A ZC3H15 ZC3H8 ZCCHC17 ZDHHC21 ZDHHC24 ZFAND5 ZFP36 ZFP36L1 ZFP36L2 ZFYVE16 ZFYVE28 ZMIZ1 ZMYND11 ZNF106 ZNF22 ZNF267 ZNF276 ZNF32 ZNF331 ZNF385A ZNF428 ZNF431 ZNF467 ZNF516 ZNF570 ZNF595 ZNF600 ZNF800 ZNF827 ZNF91 ZNFX1 ZNHIT1 ZNRD2 ZRANB2 ZSWIM6 ZYX
Column: pnas.2221007120.sd02.xlsx-NK_cells-Unnamed_0
Caption: Dataset S02 (XLSX)  Click here for additional data file

Genes (771): ACOT7 ACSL1 ACTG1 ACTN1 ACYP1 ADA2 ADAM10 ADAM17 ADCY7 ADGRE2 ADGRE5 AFF4 AHR AIF1 ALG1 ALKBH6 ALOX5 ANAPC11 ANKRD35 ANXA1 AP1S2 AP5B1 APLP2 APOBEC3A APOBEC3G APOBEC3H APOBR AQP9 ARGLU1 ARHGDIB ARHGEF1 ARHGEF19 ARID5B ARL4C ARL4D ARPC4 ARPC5L ARRB1 ASAH1 ASB2 ATAD2B ATG16L2 ATP2B1 ATP5MC3 ATP6V0D1 B2M BACH1 BASP1 BATF BAZ1A BBLN BCL11B BCL2A1 BCL3 BCL6 BET1 BID BLVRB BNIP2 BNIP3L BRI3 BTBD6 BTF3 BTK BTN3A2 C12orf75 C15orf61 C19orf38 C5AR1 C6orf62 C9orf72 CACYBP CALHM6 CALM1 CALR CAMKK2 CAPG CASP1 CBL CCDC107 CCDC69 CCDC85B CCDC88A CCDC92 CCL3 CCL3L1 CCL4L2 CCL5 CCND2 CCNL1 CCPG1 CCR1 CCR7 CD14 CD2 CD226 CD247 CD300E CD302 CD320 CD36 CD3D CD3E CD3G CD5 CD52 CD55 CD6 CD68 CD74 CD81 CD83 CD86 CD93 CD96 CD99 CDC26 CDCA4 CDCA7L CDIN1 CEBPB CEBPD CELF1 CELF2 CENPF CEP170 CFAP97 CFD CFL1 CFP CHI3L2 CHMP1B CHST15 CIB1 CLEC12A CLEC2D CLEC4A CLEC4E CLEC7A CLIC1 CLIP1 CORO1C COX7A2 COXFA4L3 CPD CPPED1 CPVL CREBBP CREBRF CRIP1 CSF3R CSNK1D CST3 CST7 CSTA CTBP2 CTBS CTNNA1 CTSB CTSF CTSH CTSS CTSW CTSZ CUX1 CXCL2 CXCL8 CXCR3 CXCR4 CYBB DAZAP2 DBNL DCAF7 DDX24 DDX27 DDX3X DDX60L DENND10 DENND3 DENND5A DHODH DMXL2 DOCK10 DOCK5 DOCK8 DPYD DSTN DTYMK DUSP1 DUSP11 DUSP4 DUSP6 DUT EBP EEF1D EGR1 EHBP1L1 EIF2AK2 ELF1 EMC6 EMILIN2 ENC1 ENTPD1 EOMES EP300 EPN1 ETS2 EVI2B FAM120A FANCB FBXL5 FCER1G FCGR2A FCGR3B FCGRT FCN1 FCRL6 FFAR2 FGD2 FGD4 FGFBP2 FGL2 FGR FNTB FOS FPR1 FRAT2 FTH1 FTL G0S2 GAPDH GAS7 GBP1 GBP2 GCA GDI2 GK GLMN GNAQ GNB2 GNL3L GNLY GPCPD1 GRAP2 GRINA GRK3 GRN GTF3A GUK1 GYPC GZMA GZMH GZMK GZMM H1-4 H1-5 H2AC11 H2AC25 H2AC6 H2AZ1 H2AZ2 H4C3 HCAR3 HCK HCST HELLS HERC5 HES1 HES4 HIF1A HINT1 HLA-DMA HMGB1 HMGN1 HMGN2 HMOX1 HOPX HRH2 HSH2D HSP90AA1 HSP90AB1 HSPD1 HSPE1 ICAM1 IDH3G IER3 IER5L IFI16 IFI30 IFI44 IFI44L IFI6 IFIH1 IFIT1 IFIT2 IFIT3 IFITM3 IFNAR2 IFNGR2 IGSF6 IKZF3 IL13RA1 IL17RA IL1A IL1B IL1RN IL32 IL6R ILF2 IMP3 IQGAP1 IRAK3 IRF7 IRF8 IRS2 ISCU ISG15 ITGAX ITGB1 ITM2A ITM2B ITPRID2 JAK2 JAKMIP2 JAML JMJD1C JOSD2 JUNB KCNJ2 KDM6B KIAA0930 KLF10 KLF4 KLRD1 KLRG1 KMT2C LAIR1 LAIR2 LAP3 LAPTM5 LAT LAX1 LBH LCK LDHA LGALS2 LGALS3 LGALS9 LILRA1 LILRA2 LILRA5 LILRB2 LILRB3 LIME1 LMO2 LRP1 LRRC25 LRRC59 LRRFIP1 LRRK2 LST1 LTA4H LY86 LY96 LYAR LYN LYST LYZ MACROH2A1 MAF MAFB MAML2 MAN2A1 MAP2K3 MAP3K1 MAP3K2 MAP3K8 MARCKS MATK MBNL1 MBOAT7 MBP MCL1 MED13L MED31 MEF2A MEF2C MEFV METTL5 MKLN1 MNDA MPEG1 MPP1 MS4A6A MS4A7 MT-ATP6 MT-CO1 MT-CO2 MT-CO3 MT-CYB MT-ND4 MTF1 MTFP1 MX1 MX2 MXD1 MXRA7 MYBL1 MYD88 MYL12A MYO1F NAA30 NAA40 NABP1 NADK NAMPT NBEAL2 NCF1 NCF2 NCOA4 NCOR1 NCOR2 NDUFS5 NFAM1 NFATC2 NFE2L2 NFKBIA NFKBID NFKBIZ NHERF1 NIPBL NKG7 NLE1 NLRP3 NME2 NMI NOL7 NOP58 NOTCH2 NPC2 NPM1 NR4A1 NRGN NUCLEOLIN NUMB NUP214 OAS1 OAS3 OAZ2 ODC1 OGFRL1 OSBPL8 OTUD1 OXSR1 P2RY8 PABPC1 PABPC4 PAK1 PARK7 PAXX PCBP2 PCF11 PCLAF PDCD5 PDZD4 PECAM1 PELI1 PFKFB3 PFN1 PGD PGK1 PHACTR1 PIAS1 PICALM PIK3AP1 PILRA PIM3 PITPNC1 PKD2 PLAAT4 PLAUR PLBD1 PLCG2 PLEC PLEK PLEKHF2 PLSCR1 PLXDC2 PLXNB2 PLXNC1 PNRC1 POU2F2 PPIA PPIF PPP1CB PPP1R15A PPP2R2B PPP2R5C PPTC7 PRAM1 PRC1 PRDX2 PRF1 PRKACA PRKAG2 PRKCD PRKCSH PRMT1 PRMT2IP PRR13 PRR14L PSAP PSEN1 PSMA7 PSMB1 PSMB8 PSMC5 PTAFR PTCH1 PTEN PTGS2 PTMA PTPRE PTTG1 PTTG1IP PURB PWWP3A PYHIN1 QKI RAB11FIP1 RAB1A RAB31 RAB33A RAF1 RAN RARA RASSF4 RBM33 RBM47 RBPJ RCC1L RELT RGCC RGS1 RGS18 RGS2 RGS9 RHOG RHOQ RILPL2 RIN3 RNASE6 RNASEK RNASET2 RNF114 RNF13 RNF130 RNF144B RNF149 RNF19B RNH1 RNPS1 ROCK1 RORA RP2 RPL10 RPL14 RPL15 RPL17 RPL19 RPL23A RPL26 RPL3 RPL35 RPL37 RPL41 RPL6 RPL7A RPL8 RPS14 RPS15 RPS15A RPS16 RPS18 RPS19 RPS21 RPS27A RPS28 RPS3 RPS4X RPS5 RPS6KA3 RPS7 RPSA RRM2 RRP12 RSAD2 RTN4 RTTN RUNX3 RXRA RYBP S100A12 S100A8 S100A9 SACM1L SAMD3 SAMD9L SAMHD1 SAT1 SATB1 SCIMP SCO2 SDCBP SEC14L1 SECTM1 SELENOK SENP6 SERPINA1 SERPINB9 SET SGK1 SH2B3 SHKBP1 SIT1 SKAP1 SKAP2 SKP1 SLAMF1 SLC11A1 SLC14A1 SLC15A3 SLC16A3 SLC25A37 SLC2A1 SLC2A4RG SLC2A6 SLC31A2 SLC43A2 SLC7A7 SLC8A1 SLCO3A1 SMAGP SMAP2 SNRPD2 SNRPG SNU13 SOD2 SON SPART SPI1 SPOCK2 SPON2 SPOPL SREK1 SRGN SRSF2 SRSF3 SRSF7 SSH2 STAT4 STAT6 STMN1 STXBP2 SULF2 SULT1A1 SUMO2 SURF1 SUSD6 SYK SYNCRIP SYNE1 SYNE2 TAOK3 TBXAS1 TC2N TCIRG1 TDP1 TENT5A TENT5C TERF2IP TET2 TGFBR3 THEMIS THEMIS2 TIGIT TIMM22 TIMM23 TIMP1 TIMP2 TKT TLR2 TLR4 TMA7 TMEM123 TMEM258 TMSB10 TMSB4X TMT1A TMX4 TNF TNFAIP2 TNFAIP6 TNFRSF14 TNFSF10 TNFSF13B TNRC6B TOB1 TP53BP2 TPD52 TPP1 TREM1 TRIB1 TRIB2 TRIM38 TRIM47 TRIM59 TRIM8 TRMT10B TRMT112 TRUB2 TSPAN5 TSTD1 TTC16 TUBB4B TUFM TXN TYMP TYMS TYROBP UBASH3A UBB UBC UBE2D1 UBE2D3 UBE2J1 UBE2L6 UBE2R2 UBXN7 UNC119 UNC93B1 USP15 USP3 USP4 UVRAG VASP VCAN VMP1 VSIR WAC WARS1 WDR11 WDR76 WSB1 XCL1 YPEL2 YWHAQ ZAP70 ZBTB38 ZBTB7A ZFP36 ZFP36L2 ZMIZ1 ZMYND11 ZNF106 ZNF267 ZNF322 ZNF569 ZNF683 ZNFX1 ZYX
Column: pnas.2221007120.sd02.xlsx-Effector_memory_CD8-gene
Caption: Dataset S02 (XLSX)  Click here for additional data file

Paper: PMC10293805 (part 9 of 24)
